Gene lists read by software from the paper's tables and supplementary files (Rummagene). Names were converted to human gene symbols, whatever the organism studied; row order is not kept.

Genes (9): B2M, BIK, IGF1R, MDM4, RPLP0, SESN2, SIRT1, STAT1, TCEAL1
Column: MOL2-19-2412-s001.pdf-0-Human_target_gene

Paper: PMC12330940
